Paper: PMC9289541 (part 1 of 2)
Source: Rummagene, which extracts columns of genes from supplementary tables. Genes are given as human symbols even where the study used another organism, and not in the table's order.

Column: Table_3.xlsx-Sheet1-Unnamed_6
Caption: and AT harbored 30 and 24 non-silent coding mutations, respectively ( Figure 2A , **Supplementary Table 3**)  Click here for additional data file
Genes (253): A2ML1 AACS ABCC5 ADK ADM2 AFF1 AFG2A AK5 AKNA ALPK1 ANKRD52 ANPEP APAF1 APIP APPL2 ARHGAP5 ARRB1 ASPM ATG9A ATG9B BAZ1A BCL2L1 BMP15 BPIFB1 BRD4 C16orf96 CACNA1E CACNA1F CAMK2A CAMK2N1 CBFA2T2 CCNF CCNI CD80 CDT1 CFAP58 CFAP70 CHMP7 CHTF8 CIB3 CLIP1 CLK4 COL15A1 COL28A1 COLGALT1 COPS7A CORIN CPED1 CRTC1 CRYM CSN1S1 CTNNB1 DAG1 DCAF1 DIP2B DOCK2 DRC7 DUOX2 DUXA DYNC1H1 DYSF ECI2 ECT2L EFCAB6 ENTPD2 EP400 EPHA4 ERN1 EVA1C FAM124B FAT2 FBN2 FCHO1 FRAS1 FSHR GALT GCN1 GGT5 GLDC GOLGA3 GOLGA8O GPR101 GPR161 GTF3C2 GTF3C5 HECTD4 HIVEP3 HSP90AA1 HUWE1 IFNA7 IGFL1 IGSF3 IKBKE IL6ST INSL5 INSRR INTS11 ITCH ITGB4 KANK4 KLC4 KMT5B KRT71 LAMA5 LAMB4 LAMTOR5 LHFPL6 LIAS LPAR4 LRCH1 MACROD2 MAP10 MAP2K7 MAPK13 MAT2A MBD5 MBIP MCM5 MFAP3 MIDEAS MIER2 MIIP MIOX MON2 MPP3 MREG MRPL39 MTMR4 MYOF MYOM1 NACAD NALCN NCOA3 NFASC NLGN1 NOTCH2 NR1H4 NR2E3 NUP62 OBSCN OCRL OR8D1 OR8G1 PABPC5 PALLD PAN3 PAXIP1 PDE6B PHF21A PHF21B PIEZO1 PIK3CA PKHD1 PLAAT2 PLEKHF1 PLEKHM2 PLXND1 PML PNMA5 POLR2B POR PPIE PPP6R2 PRMT2 PTBP3 PTPRO RAG1 RAP1GAP RAP1GAP2 RAPGEF3 RASSF8 RBM47 RBMXL3 RIMS1 RND3 RNF115 RNFT2 RNPEPL1 ROBO1 SARDH SEH1L SELE SGPL1 SH3GL1 SIGLEC9 SLA SLC17A7 SLC20A2 SLC24A1 SLC4A8 SLC61A1 SLC6A2 SLITRK2 SMARCD1 SMC2 SPAG4 SPARC SPATA18 SPDEF SPOUT1 SPTA1 SYNE1 TACC2 TAF5 TANC1 TAOK3 TBL3 TBXAS1 TDRD10 TELO2 TEX55 TGFBRAP1 THADA THAP3 THBD THBS1 TLE2 TMEM132D TNRC6B TPBG TPSD1 TSNARE1 TXNDC5 TXNIP UBA1 UBAP2 UBE2E1 UBE2NL UFL1 USP19 USP9Y VEGFA WASF3 WDR35 WDR75 WRAP73 XPO6 XRRA1 YIPF1 YJU2 YWHAH ZC3H13 ZMIZ2 ZNF136 ZNF189 ZNF282 ZNF34 ZNF485 ZNF618 ZNF664 ZNF667 ZNHIT2 ZPR1

Column: Table_9.xlsx-Shared_genes-Supplementary_Table_9_Shared_signatures_genes_of_SBL_and_HB_PT_malignant_cell_SBL_PT_tumor_signature_genes_and_HB_PT_tumor_signature_genes
Caption: (e.g., APOE, APOC3, ALB, AHSG), reflecting signatures of original organs ( Figure 6B ; **Supplementary Table 9**)  Click here for additional data file
Genes (64): AHCY ALKBH7 ATP5MC1 ATP5MC3 ATP5PF BAMBI BEX2 BEX3 CALD1 CISD1 CLU CYSTM1 DHCR7 DSP ECHDC2 EEF1B2 EI24 EPCAM EPHX2 ERBB3 ERRFI1 GCSH GPX2 H2AJ HDLBP HINT1 HSBP1L1 HSD17B2 KRT18 KRT8 LDHA LSR MDK MGST1 MZT2A MZT2B NDRG2 NDUFAF8 NME1 NUCLEOLIN NUPR1 PCBD1 PERP PPA1 PPP1R16A PRXL2A PSMB5 PTMS PTPRF PXMP2 RBP1 S100A13 SAT2 SDC1 SDC4 SH3YL1 SPATS2L STARD10 TIMM13 TMEM205 TNFRSF12A TSHZ2 TXN UQCRQ

Column: Table_9.xlsx-SBL_up-Unnamed_0; Table_9.xlsx-SBL_up-gene
Caption: (e.g., APOE, APOC3, ALB, AHSG), reflecting signatures of original organs ( Figure 6B ; **Supplementary Table 9**)  Click here for additional data file
Genes (631): ABHD14B ACTG1 ACTG2 ACTN4 ADAMTS18 ADIRF AFDN AHCY AHNAK AKAP1 AKAP9 ALDH7A1 ALKBH7 ANAPC11 ANAPC16 ANXA1 ANXA2 APCDD1 APEX1 APPL1 APRT AQP3 ARID5B ARMCX6 ARPC1A ASPH ATOX1 ATP5F1A ATP5F1D ATP5MC1 ATP5MC2 ATP5MC3 ATP5PB ATP5PD ATP5PF ATP5PO BACE2 BAMBI BARX2 BBLN BCL11A BCL7C BEX2 BEX3 BLCAP BRK1 BTF3 C12orf57 C19orf53 C1QTNF12 C1orf122 C1orf56 CACNB4 CALD1 CALML3 CALML5 CAMLG CAMTA1 CBY1 CCDC34 CCL28 CCNB1IP1 CCND1 CCND2 CCT3 CCT6A CD151 CD24 CD44 CD9 CDC42EP5 CDCA7 CDH1 CDH3 CDKN1A CEP15 CFAP36 CFAP68 CHCHD10 CHCHD2 CHI3L1 CHMP3 CIB2 CIDEA CIRBP CISD1 CITED4 CLCN3 CLDN10 CLDN4 CLIP1 CLMB CLSTN1 CLU CNN2 CNPY2 COL9A3 COMMD6 COMT COMTD1 COPS9 COQ4 COX4I1 COX5A COX5B COX6A1 COX7A1 COX7A2 COX7C COX8A COXFA4 COXFA4L2 CPD CPNE3 CRABP2 CRACR2B CREG1 CRLF1 CRYAB CSKMT CSRP2 CSTB CTNNB1 CTNNBIP1 CTNND1 CTTN CTXN1 CUTA CX3CL1 CXADR CXCL14 CYSTM1 DAG1 DDR1 DEFB1 DFFA DHCR7 DKK4 DMAC1 DMKN DNAJC19 DNAJC4 DPY30 DSC2 DSC3 DSG2 DSP DST DSTN DUSP6 DYNLT1 DYNLT2B EBPL ECHDC2 ECI1 ECRG4 EDF1 EEF1A1 EEF1B2 EEF1D EEF2 EFNA3 EFNA4 EGFR EHF EI24 EIF1 EIF2A EIF2S3 EIF3D EIF3E EIF3F EIF3G EIF3H EIF3I EIF3K EIF3L EIF3M EIF4A1 EIF4A2 EIF4B EIF4EBP1 ELAPOR1 ELF3 ELF5 EMP2 ENAH ENSA ENTPD2 EPCAM EPHB6 EPHX2 ERBB2 ERBB3 ERGIC3 ERMP1 ERRFI1 ESD ETV4 FAM162A FAM217B FARP1 FAT1 FAU FBL FBLN1 FBXO32 FERMT1 FGF19 FGFR1 FGFR2 FGGY FHL2 FLNB FNBP1L FOXC1 FOXP1 FXYD3 FZD7 GADD45G GANAB GAPDH GATA3 GCSH GGCT GMDS GNAS GOLGA4 GPX2 GPX4 GRHL1 GSTA4 GSTO2 GSTP1 GTF2I H1-0 H1-10 H2AC25 H2AC8 H2AJ H2BC21 H3-3A H3-3B HDDC2 HDLBP HEBP2 HES1 HINT1 HMGA1 HMGN1 HMGN3 HNRNPA1 HNRNPC HOOK2 HRAS HSBP1L1 HSCB HSD17B2 HSP90AB1 HSPB1 ID4 IFT22 IGBP1 IL17RD IL20RA ILF2 IMPDH2 INSR IP6K2 IRF2BP2 IRF6 IRX1 IRX2 IRX3 ISYNA1 ITGA2 ITGA6 ITGB5 ITPRID2 JPT1 JUP KCNK6 KCTD1 KDM5B KIAA1217 KLF5 KLK11 KLK5 KLK6 KLK7 KLK8 KNOP1 KRT10 KRT14 KRT15 KRT17 KRT18 KRT19 KRT23 KRT5 KRT6B KRT7 KRT8 KRTCAP3 LAD1 LARGE2 LDAF1 LDHA LETMD1 LGALS7 LGALS7B LIMA1 LMNA LMO4 LMTK3 LRATD1 LRRC75A LSM5 LSR LTAP1 LYPD1 LYPD3 LYRM4 MANBAL MAP1LC3A MAP3K13 MARCKSL1 MCC MDH2 MDK MEIS1 MEIS2 MEST MEX3A MFAP2 MFGE8 MGP MGST1 MIA MICOS13 MIEN1 MIMS2 MMP24OS MOK MORC4 MORN2 MPZL2 MRFAP1 MRPL11 MRPL21 MRPL36 MRPL41 MRPL43 MRPL45 MRPL51 MRPS12 MRPS21 MRPS33 MT1X MTSS1 MYL6B MYLK MZT2A MZT2B NACA NAP1L1 NAV2 NBDY NBEAL1 NBL1 NDRG2 NDUFA10 NDUFAF8 NDUFB5 NDUFB7 NDUFS4 NDUFS5 NEBL NECTIN1 NENF NET1 NFIA NFIB NFIC NFIX NHSL3 NIPSNAP2 NME1 NNAT NOB1 NOP53 NPM3 NPPC NSA2 NSG1 NT5C3B NTRK2 NUCKS1 NUCLEOLIN NUDT2 NUPR1 NUPR2 OCIAD2 ODF2L OLA1 OSBPL1A OXR1 PABPC1 PABPN1 PAFAH1B3 PALLD PALMD PATJ PAWR PBX1 PCBD1 PCMTD1 PDCD5 PDLIM1 PDLIM4 PERP PFDN4 PFDN5 PFN2 PHB2 PHF14 PHGDH PHLDA2 PHLDA3 PHPT1 PIK3R1 PITX1 PKP1 PLAT PLP2 PLPP2 PNISR PNKD PNN POLR1D POLR2F POLR2I PPA1 PPARG PPDPF PPFIBP2 PPIA PPP1CB PPP1R14B PPP1R14C PPP1R16A PPP1R1B PRPSAP1 PRRG4 PRSS8 PRXL2A PSMB5 PTMS PTN PTOV1 PTPRF PTRHD1 PXMP2 PYGB PYURF RAB13 RAB25 RAB34 RAB38 RAB4A RAC3 RACK1 RALBP1 RARRES1 RBBP8 RBIS RBP1 RCN1 RCN2 RGS12 RHBDL1 RHOC RHOV RNF43 RPAIN RSL1D1 RSL24D1 RTL8A RTRAF S100A10 S100A11 S100A13 S100A14 S100A16 S100A2 SAMM50 SAT2 SAV1 SCPEP1 SDC1 SDC4 SELENOW SEM1 SERPINB5 SET SEZ6L SEZ6L2 SF3B6 SFN SFRP1 SH3YL1 SIX1 SLC12A2 SLC25A3 SLC25A5 SLC25A6 SLC38A1 SLC39A4 SLX9 SMAGP SMDT1 SMIM20 SMIM26 SMIM3 SNRPD2 SNRPE SNRPF SORBS2 SOSTDC1 SOX10 SOX11 SOX15 SOX4 SOX9 SPATS2 SPATS2L SPHK1 SPINT1 SPINT2 SRRM2 SSR2 ST13 ST14 STARD10 SUDS3 SUMO2 SVIL SYCE1L SYNE2 SYTL1 TACSTD2 TAF1D TATDN1 TBCA TCEAL4 TCEAL9 TEN1 TFAP2A TFAP2B TFAP2C THBS1 THBS2 TIMM13 TIMM9 TINAGL1 TINCR TM4SF1 TMA7 TMED3 TMED4 TMEM134 TMEM205 TMEM256 TMEM40 TMEM45A TMEM54 TMEM87A TMEM9 TMEM98 TNFRSF12A TOMM20 TOMM7 TP53AIP1 TP63 TPD52L1 TPGS2 TPM1 TPM2 TPT1 TRIM29 TRIP6 TSHZ2 TSPO TSTD1 TTC3 TUBA1C TUBB2B TUFM TUSC3 TXN TXNDC17 TXNL4A UBA52 UFC1 UQCRB UQCRC2 UQCRH UQCRQ USE1 UXT VCAN VDAC2 VSNL1 WEE1 WFDC2 WWTR1 YBEY YBX3 YWHAE YWHAQ ZBED11 ZCRB1 ZFTRAF1 ZG16B ZKSCAN1 ZNF462 ZNF580 ZNF581 ZNF593 ZNF750 ZNHIT3

Column: Table_9.xlsx-HB_up-Unnamed_0; Table_9.xlsx-HB_up-gene
Caption: (e.g., APOE, APOC3, ALB, AHSG), reflecting signatures of original organs ( Figure 6B ; **Supplementary Table 9**)  Click here for additional data file
Genes (439): A1BG A1CF A2M ABAT ABCC6 ACAA1 ACAA2 ACADSB ACADVL ACAT2 ACSL3 ACSL4 ACSM2A ACSM2B ACSS2 ACSS3 ADH1A ADH1B ADH4 ADH5 ADH6 ADI1 AFP AGMAT AGT AGXT AHCY AHSG AIG1 AK3 AK4 AKR1C1 AKR1C2 AKR1C3 AKR1C4 ALB ALCAM ALDH2 ALDH4A1 ALDH6A1 ALDOB ALKBH7 AMBP AMN ANG ANGPTL3 ANGPTL8 ANPEP APOA1 APOA2 APOB APOC1 APOC2 APOC3 APOE APOH APOM ARG1 ARSL ASGR1 ASGR2 ASPDH ASPSCR1 ASS1 ATF5 ATP5MC1 ATP5MC3 ATP5PF AZGP1 BAAT BAMBI BEX1 BEX2 BEX3 BHMT2 BMP4 BNIP3 C2 C2orf72 C3 C4BPA C4BPB C5 C8A C8B C8G CALD1 CAMK2N1 CANX CCL16 CCL20 CD302 CDH2 CDO1 CEBPA CENPV CFH CFHR1 CFL2 CHPF CHST13 CIDEB CISD1 CISD3 CKB CLU COA3 COA4 COL18A1 CP CPB2 CPN2 CPS1 CYB5A CYP27A1 CYP2C9 CYP2D6 CYP2E1 CYP3A5 CYP3A7 CYP4A11 CYSTM1 DBI DCXR DDT DHCR24 DHCR7 DLK1 DNAJC12 DSP DUSP9 EBP ECH1 ECHDC2 ECHS1 EEF1B2 EI24 ELOVL6 EML4 ENO3 ENPP1 EPCAM EPHX1 EPHX2 ERBB3 ERG28 ERRFI1 ESPN ETFB EVA1A F10 F12 F2 F5 F7 FABP1 FADS1 FADS2 FAM3B FASN FDFT1 FDPS FGA FGB FGG FGL1 FKBP10 FKBP11 FKBP2 FMO5 FN1 FST FTCD FTL FXYD1 FXYD2 GALK1 GAMT GATM GC GCAT GCHFR GCSH GDF15 GGH GJB1 GLTPD2 GLUD1 GLYCTK GOLT1A GOT1 GOT2 GPAM GPC3 GPX2 GPX3 GSTO1 H2AJ HAAO HDLBP HGD HINT1 HMGCR HMGCS1 HMGCS2 HNMT HP HPD HPN HPX HSBP1L1 HSD17B11 HSD17B12 HSD17B2 HSP90B1 HSPD1 HSPE1 HYAL1 IDH1 IDI1 IGF2BP2 IGFBP1 IGFBP2 ISOC2 ITIH1 ITIH2 ITIH3 ITPR2 KDELR1 KHK KNG1 KRT18 KRT8 LCAT LDHA LEAP2 LECT2 LEPR LGALS3BP LIPC LMAN1 LRG1 LRP1 LSR MAPK6 MASP2 MAT1A MBNL3 MCFD2 MCRIP2 MDK MEP1A MGST1 MGST2 MIF MLXIPL MMAB MPC1 MPC2 MPST MRPL57 MRPS26 MSMO1 MSRB1 MST1 MT1A MT1E MT1F MT1G MT2A MTLN MTTP MVD MYDGF MZT2A MZT2B NADK2 NAT8 NDRG2 NDUFAF8 NDUFV3 NEU4 NIPSNAP1 NKD1 NME1 NOTUM NPB NPW NR0B2 NR1H4 NR2F6 NUCLEOLIN NUDC NUPR1 ODC1 ONECUT2 ORAI3 ORM1 ORM2 OSTC P4HB PAH PCBD1 PCK1 PCOLCE2 PCSK1N PCYT2 PDIA4 PDIA6 PDZK1 PEBP1 PECR PEG10 PEG3 PEMT PERP PGM1 PGRMC1 PLG PLIN2 PON1 PON2 PON3 POR PPA1 PPP1R16A PRAP1 PRDX4 PRDX6 PROC PRODH2 PROX1 PRXL2A PSMB5 PSTPIP1 PTGR1 PTMS PTPRF PXMP2 QPRT RAB17 RAMP1 RARRES2 RBP1 RBP4 RBP5 RDH11 REEP6 RGN RIDA RRBP1 S100A13 SAT2 SCD SCML1 SDC1 SDC2 SDC4 SELENOP SEPHS2 SERINC2 SERPINA1 SERPINA11 SERPINA4 SERPINA5 SERPINA6 SERPINA7 SERPINC1 SERPIND1 SERPINF1 SERPINF2 SERPING1 SGCE SH2D4A SH3YL1 SIGMAR1 SLC13A5 SLC25A13 SLC25A47 SLC27A5 SLC2A2 SLC2A4RG SLC38A3 SLC39A14 SLC39A5 SLC67A1 SLC7A2 SLIRP SMIM1 SMLR1 SNORC SNRPN SOD1 SORD SPATS2L SPINK1 SPON2 SPP2 SQLE SQSTM1 SRARP SREBF1 SSUH2 ST6GAL1 STARD10 STAU1 SULT1A1 SULT2A1 TCEA3 TDO2 TF TFPI TFR2 TIMCC TIMM13 TM4SF4 TM4SF5 TM7SF2 TMEM141 TMEM150A TMEM176A TMEM176B TMEM205 TMEM86B TMEM97 TMT1A TNFRSF12A TSHZ2 TSPAN6 TSPAN8 TST TTR TXN UGT2B4 UGT3A1 UQCRQ VIL1 VTN YIF1A

Column: Table_7.xlsx-P1_up-Supplementary_Table_7_Differentially_expressed_genes_between_HB_tumor_subpopulations
Caption: expression programs using hierarchical clustering based on expression profiles ( Figures 5B, C ; **Supplementary Table 7**)  Click here for additional data file
Genes (256): AADAC ABCB11 ABCC9 ABLIM3 ACAT1 ACOT12 ACOX2 ACSL1 ACSM2B ACSS2 ADGRV1 ADH1A ADH1B ADH4 AFM AGXT AGXT2 AKR1C1 AKR1C2 AKR1C3 AKR1C4 AKR1D1 ALB ALDH1L1 ALDH2 ALDOB ALPK2 AMBP AMDHD1 ANGPTL1 ANXA10 AOX1 APCS APOA1 APOA2 APOA5 APOC1 APOC2 APOC3 APOH ARG1 ASL ASPDH ASS1 AZGP1 BHMT C1R C1S C1orf21 C1orf53 C4BPB C6 C8B C8G C9 CAPN3 CCDC148 CCDC196 CD302 CDA CDHR5 CDO1 CES1 CFB CFH CFHR1 CFHR2 CFHR3 CFHR4 CHRDL2 CLU CNGA1 CPT1A CRP CTH CYB5A CYP1A1 CYP2B6 CYP2C18 CYP2C9 CYP2D6 CYP2E1 CYP39A1 CYP3A4 CYP3A7 CYP4A11 CYP4F2 CYP4F3 DAO DCPS DHRS3 DUSP10 ECM2 EFNA1 EGFR ELF3 ELP1 ENHO EPHX1 ERRFI1 ETNK2 F11R F9 FABP1 FBP1 FDPS FETUB FGA FGB FGG FH FMO1 FMO3 FMO5 FTL G6PC1 GABARAPL1 GC GDA GK GLS2 GLT1D1 GLYAT GNMT GPD1 GPLD1 GPT GSTA1 GSTA2 GYS2 H2BC18 H2BC21 H3C6 HABP2 HAL HGFAC HJV HMGCS2 HP HPD HPR HPX HR HRG HSD17B14 HSD17B6 IFITM3 IGFBP1 IGFBP4 IL6R IP6K3 ITIH1 ITIH4 KCNJ8 KLF11 KLKB1 KMO KNG1 LBP LDHD LEFTY1 LRTOMT MAT1A MBL2 MCCD1 MFAP3L MGST1 MOSPD1 MPC1 MTARC2 MYOM1 MYRIP NAGS NOL3 NR1H4 NR1I3 NTHL1 NUPR1 OAT ORM1 ORM2 P4HA1 PCK1 PCOLCE PDIA5 PFKFB1 PGBD5 PGLYRP2 PHYH PLA2G1B PLA2G2A PLIN5 PON1 PON3 PPARGC1A PPP1R1C PPP1R3C PPP1R3G PRX PSD3 QDPR RAB3B RAB3C RANBP3L RAPH1 RBP4 RCL1 RDH16 RETREG1 RGN RNF152 RORA RTP3 SAA4 SCN9A SDC4 SDS SELP SERPINA4 SERPINC1 SLC10A1 SLC11A1 SLC16A4 SLC17A4 SLC1A2 SLC22A1 SLC25A25 SLC2A12 SLC30A10 SLC6A1 SLCO1B1 SNORC SPEG SPP2 STAG3 SULT2A1 SYBU TAT TGFBR3L THRSP TM6SF2 TMEM140 TNFSF10 TNFSF14 TPSB2 TRIM55 TRPM8 TTC36 TTC39C TTR UBAP1L UGT2B15 UPP2 WFDC2 XDH ZNF19

Column: Table_7.xlsx-P4_up-feature
Caption: expression programs using hierarchical clustering based on expression profiles ( Figures 5B, C ; **Supplementary Table 7**)  Click here for additional data file
Genes (1336): A2M A4GALT ABCA5 ABCC1 ABHD17A ABHD17B ABHD17C ABL1 ABRACL ACE ACKR3 ACOT6 ACSS1 ACTR6 ACVRL1 ADAM10 ADAMTS1 ADAMTS12 ADAMTS4 ADAMTS5 ADAMTS6 ADAMTS9 ADAP1 ADARB1 ADCY3 ADCY4 ADGRE5 ADGRF5 ADGRG1 ADGRL4 ADM ADM5 ADRA2B AEBP1 AFAP1L1 AFF1 AGPAT1 AGTRAP AHNAK AIF1L AKAP12 ALDOA ALG10 ALPL AMFR AMH AMIGO2 AMOTL1 ANGPT2 ANGPTL2 ANKDD1A ANKRD45 ANKRD55 ANKS1B ANXA1 ANXA2 ANXA2R AOC3 AP1S2 APBB2 APLN APLNR APLP2 APOLD1 APP AQP1 ARAP3 ARGLU1 ARHGAP18 ARHGAP20 ARHGAP23 ARHGAP29 ARHGAP31 ARHGAP39 ARHGDIB ARHGEF12 ARHGEF15 ARHGEF17 ARHGEF19 ARHGEF3 ARHGEF6 ARHGEF7 ARID5B ARL11 ARL13B ARL15 ARL17B ARL2BP ARMCX5 ARRDC3 ASAH1 ASAP1 ATF6 ATL3 ATN1 ATOH8 ATP2B4 ATP5MGL ATP7A ATP7B ATP8B1 ATP8B2 B2M B3GALT6 B3GNT5 B4GALT5 BACE2 BAG3 BAHCC1 BAZ1B BBS1 BCAM BCAP29 BCL6B BDKRB2 BECN1 BEST3 BHLHE40 BIRC3 BMP2K BMS1 BNIP2 BOLA2B BST2 BTBD1 BTBD3 BTNL9 C11orf96 C14orf132 C16orf89 C19orf18 C1QTNF4 C1QTNF5 C1orf54 C2CD4B C2CD5 C3orf70 C5AR2 C5orf46 C6orf141 C8orf58 CABIN1 CACNA2D1 CACNB3 CAGE1 CALCRL CALHM2 CALHM5 CALM1 CAMKK1 CAPN2 CAPNS1 CARD16 CARD19 CASKIN2 CASP1 CASP4 CASTOR1 CAV1 CAV2 CAVIN1 CAVIN3 CBL CBLB CBR3 CCDC102B CCDC122 CCDC13 CCDC71L CCDC80 CCDC85A CCDC85B CCDC9B CCL14 CCL23 CCM2L CCN1 CCNYL1 CD101 CD109 CD200 CD300LG CD320 CD34 CD36 CD40 CD55 CD58 CD59 CD79B CD81 CD9 CD93 CD99 CDC42EP3 CDC42EP5 CDH13 CDH24 CDH5 CDH6 CDIN1 CDIPT CDK5R1 CDKN2B CDS2 CDYL CDYL2 CENPC CEP112 CEP85 CERCAM CETP CFAP92 CH25H CHAD CHID1 CHKB CHRAC1 CHRM3 CHST7 CHSY1 CHSY3 CIMAP3 CIPC CITED4 CLDN5 CLDND1 CLEC14A CLEC2B CLEC3B CLEC4D CLIC1 CLIC2 CLIC4 CLIC5 CMTM3 CNPY3 CNRIP1 COL12A1 COL15A1 COL16A1 COL19A1 COL21A1 COL4A1 COL4A2 COL4A4 COL6A2 COX7A1 CPEB2 CPLX1 CPM CPN2 CPNE2 CPT1C CRACDL CRACR2B CRIM1 CRIP2 CROCC2 CRYBG3 CSGALNACT1 CTBP2 CTDSPL CTNND1 CTTNBP2NL CTU1 CUX1 CX3CL1 CXXC4 CYB561 CYB561D1 CYB5R3 CYP4V2 CYRIA CYSLTR1 CYYR1 DAB2 DAGLB DCHS1 DCLK2 DCUN1D2 DDIT4 DDX60L DEGS1 DENND3 DEXI DGKD DGKE DGKH DGKI DGKK DGKZ DHRS7B DIPK1B DIPK2B DLC1 DLEU7 DLL1 DLL4 DNAAF11 DNAAF9 DNASE1L3 DNHD1 DNM3 DOCK1 DOCK6 DOCK9 DOK5 DPEP2 DPF3 DPP10 DPYSL2 DPYSL3 DRC2 DTNBP1 DUOX1 DUSP1 DUSP4 DUSP5 DUSP6 DYNC2H1 DYRK2 DYRK3 DYSF EBF1 EBF2 ECSCR EDDM13 EDN1 EDNRB EFCAB6 EFEMP2 EFNB1 EFNB2 EFR3B EGFL7 EHD3 EHD4 EHMT1 EID1 ELAVL2 ELF4 ELK3 EMCN EML1 EML3 EMP1 EMP2 ENG ENO2 ENTR1 EOGT EPAS1 EPB41L4A EPHA4 EPHB4 EPHX4 ERBIN ERCC3 ERG ESAM ESM1 ETS1 ETS2 EVA1B EVA1C EXD3 EXOC1 EXOC3L1 EXOC3L2 EZH1 F2R F8 F8A1 FAAP100 FAM107A FAM110A FAM110D FAM114A2 FAM131A FAM167B FAM171B FAM174B FAM219A FAM227A FAM228A FAM234B FAM3D FAM43A FAM53B FAM9C FAR1 FAT4 FATE1 FBH1 FBN1 FBXL7 FBXO2 FBXO31 FBXO33 FCN3 FCRLB FGD5 FGFR2 FHL1 FHL3 FHOD1 FIBCD1 FILIP1 FIZ1 FKBP1A FKBP9 FLNA FLT1 FLT4 FOLH1 FOS FOSB FOSL2 FOXC2 FRMD4A FRMD4B FSCN1 FSD1L FSTL1 FTSJ1 FUT1 FXYD5 FXYD6 FYN FYTTD1 FZD4 GAB1 GAB3 GABRD GABRE GALNT10 GALNT14 GALNT15 GALNT18 GAREM2 GAS6 GAS7 GASK1B GBA2 GBP4 GDPD5 GGT5 GIMAP1 GIMAP2 GIMAP4 GIMAP6 GIMAP7 GIMAP8 GIPC3 GJA1 GJA4 GKN2 GLI3 GLS GLT8D2 GMFG GNA13 GNA14 GNAI2 GNAQ GNAS GNB1 GNB4 GNG11 GOLGA6L10 GOLGB1 GOLPH3L GP1BA GP5 GPIHBP1 GPR160 GPR3 GPR4 GPRC5B GPX8 GRAP GRB10 GRM2 GRM3 GRN GSN GUK1 GYPC H3-5 HBEGF HDAC7 HDGFL3 HEATR5B HECTD3 HECW2 HEG1 HES1 HES4 HIF1A HIP1 HLA-A HLA-B HLA-C HLA-E HLA-F HLX HMCN1 HMGXB3 HOPX HOXB4 HOXB5 HOXB6 HPGD HPS6 HS3ST1 HSPA12B HSPB2 HSPG2 HTRA1 HUS1B HVCN1 HYAL2 ICAM2 ID1 ID3 IER2 IFI16 IFI27 IFI44 IFI44L IFI6 IFIT1 IFITM1 IFITM2 IFT27 IFT46 IGFBP3 IGFBP4 IGFBP5 IGFBP7 IGHMBP2 IL13RA2 IL15RA IL2 IL27RA IL32 IL3RA IL6ST INAFM2 INF2 INHBB INKA1 INMT INPP4B INPP5J INPP5K INSR IPO11 IPPK IQGAP1 IRAG1 IRAG2 IRAK3 IRAK4 ISG15 ITGA3 ITGAD ITGB1 ITIH5 ITM2A ITM2B ITPKB ITPRIP ITPRIPL2 IVNS1ABP JAG1 JAG2 JAM2 JAM3 JCAD JHY JUN JUNB JUND KALRN KANK2 KANK3 KATNA1 KATNAL2 KCNC4 KCNE3 KCNJ2 KCNK5 KCNK6 KCNN3 KCTD15 KDR KIAA1614 KIAA1671 KIF17 KIF19 KIF25 KIF3A KIF3C KIF9 KIFC3 KIRREL1 KLF2 KLF4 KLHL34 KLHL35 KLHL4 KRT27 L3HYPDH LAIR2 LAMA4 LAMA5 LAPTM5 LAYN LBH LCLAT1 LDB2 LDLRAD3 LEMD2 LENG8 LEPROT LGALS1 LGALS9 LGI2 LHFPL6 LIAT1 LIFR LIMCH1 LIMK2 LIMS2 LMO2 LNPEP LOXL2 LPAR4 LPAR6 LRP4 LRRC26 LRRC34 LRRC46 LRRC47 LRRC4B LRRC69 LRRC8A LRRC8C LRRFIP1 LRRTM2 LUZP1 LUZP2 LXN LY6K LY96 LYVE1 LZTFL1 MACF1 MACIR MAGI1 MAML1 MAMLD1 MAP1B MAP2 MAP4 MAP6 MAPK11 MAPK8IP2 MAPRE2 MARCHF2 MARK4 MAU2 MB21D2 MBD6 MBLAC1 MCAM MCF2L MCOLN1 MCU MECOM MED23 MEF2C MEGF11 MEIG1 MEPCE METRN METTL9 MFSD11 MGAT5 MGP MGST3 MIDN MIGA2 MLF1 MLXIP MMP1 MMP14 MMP15 MMP2 MMRN1 MMRN2 MNT MOB2 MOB3A MOB3B MON2 MOSMO MRGBP MSANTD3 MSN MSRB3 MSS51 MSX1 MTA1 MTUS1 MXRA5 MXRA7 MYADM MYCT1 MYH9 MYL3 MYL6 MYL9 MYLK MYMX MYO10 MYO6 MYT1 NAGLU NAGPA NAV1 NAV3 NBDY NBPF26 NCCRP1 NCK2 NEBL NEMF NES NETO2 NEURL1B NFATC1 NFATC2IP NFIB NHERF2 NHLH1 NHSL2 NIBAN2 NID2 NISCH NKTR NLRC3 NLRC5 NLRP1 NME8 NNMT NOCT NOL4L NOMO1 NOMO2 NOS3 NOSTRIN NOTCH1 NOTCH4 NOVA2 NPDC1 NPHP1 NPHP3 NPNT NPR1 NQO1 NR2F2 NRN1 NRP1 NRP2 NRROS NSUN2 NUAK1 NUDT1 NXPH3 OAS2 ODF2L OIT3 OLFM1 OLFML2A ORAI2 OSBPL1A OSBPL3 OSTF1 P2RY1 P2RY6 P3H2 P4HA3 PABIR3 PABPC3 PABPC4L PACSIN1 PALB2 PALD1 PALM PAM PAPOLG PATZ1 PCDH12 PCDH17 PCDH18 PCDH9 PCDHB10 PCNX2 PCSK5 PCSK7 PCYT1A PCYT1B PDE10A PDE1B PDE2A PDE4B PDE6D PDE8A PDE8B PDGFA PDGFB PDGFD PDZD4 PEAK1 PECAM1 PGF PGM2L1 PHACTR2 PHC2 PHF10 PHF12 PHF20L1 PHLDB1 PICALM PIEZO1 PIEZO2 PIGK PIK3C2B PIK3R3 PINK1 PIP4K2C PIP5K1C PITPNC1 PITPNM1 PIWIL1 PKM PKN1 PLAU PLCB1 PLCG1 PLCH2 PLCL2 PLEKHA5 PLEKHG2 PLEKHG5 PLEKHO1 PLK2 PLP2 PLPP1 PLPP3 PLVAP PLXDC2 PLXNB2 PLXND1 PMEPA1 PMP22 PNMA8B PODXL POLR2B POMC POU2F1 PPCS PPDPF PPFIA3 PPFIBP1 PPIC PPID PPL PPP1R13L PPP1R14A PPP1R15A PPP1R18 PPP1R1A PPP1R2 PPP1R3B PPP2R5D PPP6C PPP6R3 PRAG1 PRCD PRCP PRDM1 PRDM4 PREX1 PRICKLE1 PRKAA1 PRKAG2 PRKCE PRKCH PRKD2 PRKX PRMT1 PRMT2IP PRR14 PRR5L PRRC2B PRRT2 PRSS21 PRSS23 PRTFDC1 PSMB2 PSMB8 PSMB9 PTGER3 PTK2 PTP4A3 PTPN12 PTPRB PTPRE PTPRM PTPRN2 PXDN RAB1B RAB21 RAB31 RAB33A RAB3GAP1 RAB5B RABAC1 RABL6 RAD21 RAG1 RAI14 RAI2 RALB RALGAPB RAMP2 RAMP3 RAPGEF1 RAPGEF2 RAPGEF4 RAPGEF5 RARB RARG RASGRF2 RASGRP3 RASIP1 RASSF9 RB1 RBAK RBM14-RBM4 RBM22 RBM5 RBMS2 RBMS3 RBP7 RCAN2 RCBTB2 RDH13 REC8 RELL2 REM1 RERE RERG RFLNB RFTN1 RFTN2 RFX8 RGCC RGL1 RGL2 RGS12 RGS3 RHBDF1 RHOA RHOC RHOJ RIN1 RIN2 RIN3 RIPOR1 RNASE1 RNF114 RNF135 RNF145 RNF44 ROBO4 ROM1 ROPN1L RP1 RPP25 RPRD1B RSAD2 RSRC1 RSU1 RTL10 RTN2 RTN4RL1 RUMY3 RUNX1T1 RUSC2 S100A11 S100PBP S1PR1 S1PR5 SAMD14 SAMD9 SAP30 SAXO4 SBK1 SCARF1 SCART1 SCGB3A1 SCN1B SDS SEC14L1 SECISBP2L SELENOM SELENON SELENOW SEMA3A SEMA3F SEMA6A SEMA6B SEMA6D SEPTIN4 SERF1B SERINC3 SERPINB2 SERPINB6 SERPINH1 SERPINI1 SERTAD3 SETD3 SGK1 SH2B3 SH2D3C SH3BGRL SH3BGRL3 SH3BP2 SH3BP5 SH3GLB1 SH3TC2 SHANK3 SHC1 SHE SHISA2 SHMT1 SHROOM4 SIPA1 SIPA1L2 SKAP2 SKI SLC10A6 SLC12A5 SLC15A3 SLC16A14 SLC16A3 SLC16A7 SLC18B1 SLC1A4 SLC22A4 SLC27A3 SLC2A3 SLC35E4 SLC35F2 SLC35G2 SLC39A13 SLC3A2 SLC44A2 SLC48A1 SLC4A5 SLC67A1 SLC7A11 SLCO2A1 SLCO3A1 SLFN11 SLFN12 SLFN5 SLK SMAD6 SMAD7 SMAD9 SMAGP SMCHD1 SMOX SMTN SMURF1 SNAI2 SNAP23 SNCG SNED1 SNRK SNTB2 SNX24 SNX3 SNX31 SOCS2 SOCS3 SOCS4 SOX17 SOX18 SOX7 SPAAR SPACA6 SPARC SPARCL1 SPART SPATA6 SPESP1 SPIDR SPIRE1 SPNS2 SPRY1 SPRY4 SPTAN1 SPTBN1 SRFBP1 SRGAP2C SRL SRPK2 SRRM3 SSBP4 ST6GALNAC3 ST6GALNAC4 ST7 ST8SIA4 STAB1 STARD9 STAT3 STC1 STC2 STING1 STK10 STOM STX7 SUFU SULT1C4 SUMO4 SUSD4 SWAP70 SYNE2 SYNJ2 SYNJ2BP-COX16 SYNM SYNPO SYT11 TACR2 TAMALIN TAMM41 TANC2 TAOK3 TAP1 TAPBP TAX1BP3 TBC1D30 TBC1D8B TBKBP1 TBXA2R TCF4 TCF7L1 TCIM TCN2 TDRD10 TEK TES TEX14 TEX264 TGFB1I1 TGFBR2 TGFBR3 TGM2 THBD THBS1 THSD1 THSD4 THSD7A THSD7B THY1 TIE1 TIGD6 TIMP1 TIMP2 TIMP3 TINAGL1 TLNRD1 TM4SF1 TM4SF18 TM7SF3 TMC1 TMC6 TMEM100 TMEM107 TMEM121 TMEM144 TMEM184B TMEM191B TMEM204 TMEM212 TMEM233 TMEM234 TMEM236 TMEM255B TMEM39B TMEM47 TMEM50A TMEM50B TMEM88 TMEM94 TMIE TMOD2 TMSB10 TMSB4X TMTC1 TNFAIP1 TNFRSF4 TNFSF10 TNNT3 TNRC6A TNXB TOX2 TP53I11 TP53INP2 TPM4 TPRA1 TRAPPC3L TRIB1 TRIL TRIM11 TRIM17 TRIM47 TRIOBP TRPC6 TSC22D3 TSHR TSPAN11 TSPAN15 TSPAN18 TSPAN2 TSPAN7 TSPO TTLL5 TTYH1 TUBB6 UACA UBASH3B UBE2Q1 UBL3 UEVLD UMODL1 UNC5B USF3 USHBP1 USP39 USP40 USP8 UTP15 VAMP5 VASH1 VASP VAT1 VEGFC VENTX VGLL4 VIM VIPR1 VOPP1 VPS37B VPS4A VWA1 VWF WARS1 WASF2 WASHC4 WDR46 WDR49 WDR74 WDR86 WDR90 WIPF1 WIZ WRAP53 WWC3 WWTR1 XAF1 YBX3 YEATS2 YIPF2 YPEL2 YTHDC2 YWHAB YWHAH ZBTB22 ZBTB4 ZBTB44 ZBTB46 ZBTB7A ZC2HC1A ZDHHC14 ZDHHC16 ZDHHC8 ZEB1 ZEB2 ZFP30 ZFP36 ZFP36L2 ZFP90 ZFPM2 ZMYM3 ZNF14 ZNF211 ZNF229 ZNF25 ZNF284 ZNF415 ZNF418 ZNF426 ZNF43 ZNF436 ZNF462 ZNF467 ZNF521 ZNF532 ZNF541 ZNF626 ZNF713 ZNF737 ZNF783 ZNF843 ZNF93 ZNFX1 ZNRD2 ZYX
